Gene lists read by software from the paper's tables and supplementary files (Rummagene). Names were converted to human gene symbols, whatever the organism studied; row order is not kept.

Genes (5): PGD, ME1, MTHFD1, NADK2, IDH1
Column: 41467_2025_64652_MOESM4_ESM.xlsx-Figure_s3b-Unnamed_0

Genes (5): PGD, ME1, MTHFD1, NADK, IDH1
Column: 41467_2025_64652_MOESM4_ESM.xlsx-Figure_s3c-Unnamed_0

Genes (6): NADK, IDH1, MTHFD1, G6PD, PGD, ME1
Column: 41467_2025_64652_MOESM4_ESM.xlsx-Figure_s3e-Unnamed_0

Paper: PMC12583496
